Paper: PMC10999884
Gene lists read by software from the paper's tables and supplementary files (Rummagene). Names were converted to human gene symbols, whatever the organism studied; row order is not kept.

Column: mmc1.xls-Tables1-2-CD8-feature; mmc2.xls-CD8-feature
Genes (618): ABHD17A, ABI3, ABRACL, ACAP1, ACTB, ACTG1, ACTR3, ADAR, ADGRG1, AKAP13, AKR1C3, ALDOA, ALOX5AP, ANAPC11, ANP32B, ANP32E, ANXA1, ANXA2, ANXA5, AP2S1, APMAP, APOBEC3G, ARF6, ARID5B, ARL4A, ARL6IP1, ARL6IP4, ARPC1B, ARPC2, ARPC3, ARPC4, ARPC5, ASF1B, ASPM, ATAD2, ATP1B3, AURKB, BANF1, BATF, BAX, BBLN, BIN2, BIRC3, BIRC5, BLOC1S1, BRK1, BST2, BTG1, BTG2, BUB3, C12orf75, C1orf162, C1orf21, CACYBP, CALM2, CALM3, CALR, CAP1, CAPG, CAPZA1, CAPZB, CARHSP1, CBX3, CBX5, CCDC167, CCL3, CCL4, CCL4L2, CCL5, CCNA2, CCNB2, CCND3, CCR7, CCT6A, CD160, CD2, CD247, CD27, CD300A, CD3D, CD3G, CD52, CD63, CD69, CD7, CD74, CD8A, CD8B, CD96, CDC20, CDC42SE1, CDK1, CDK2AP2, CDK4, CDKN3, CDT1, CENPF, CENPH, CENPM, CENPN, CENPU, CENPW, CFL1, CHCHD2, CHST12, CKLF, CKS1B, CKS2, CLEC2B, CLIC1, CLIC3, CLSPN, CLTA, CMC1, CMPK2, COPE, CORO1A, CORO1B, COTL1, COX17, COX5A, COX6A1, COX6B1, COX6C, COX7A2, COX7B, COX7C, COX8A, COXFA4, CREM, CRIP1, CSNK2B, CSRNP1, CST7, CTLA4, CTSA, CTSD, CTSW, CX3CR1, CXCL13, CXCR4, CXCR6, CYBA, CYCS, CYRIB, DBI, DCTN3, DDIT4, DDT, DDX39A, DEK, DHFR, DNAJA1, DNAJB1, DNAJB6, DNAJC9, DNMT1, DNPH1, DRAP1, DSTN, DTYMK, DUSP1, DUSP2, DUSP4, DUSP5, DUT, DYNLL1, EBP, EEF1A1, EEF1B2, EEF2, EFHD2, EIF2AK2, EIF2S2, EIF3E, EMP3, ENO1, ENSA, EPSTI1, ERH, EVL, EZH2, FABP5, FAM177A1, FCER1G, FCGR3A, FCRL6, FDPS, FEN1, FGFBP2, FGR, FKBP1A, FLNA, FOS, FOSB, FOSL2, FXYD5, GAPDH, GBP1, GGH, GINS2, GLRX, GMNN, GNG2, GNG5, GNLY, GPR183, GPX4, GSTO1, GSTP1, GTF3C6, GTSE1, GZMA, GZMB, GZMH, GZMK, GZMM, H2AX, H2AZ1, H2AZ2, H3-3A, H3-3B, H4C3, HAVCR2, HCST, HELLS, HERC5, HINT1, HLA-A, HLA-DPA1, HLA-DPB1, HLA-DQB1, HLA-DRA, HLA-DRB1, HLA-E, HMGA1, HMGB1, HMGB2, HMGB3, HMGN1, HMGN2, HMGN3, HNRNPA2B1, HNRNPA3, HNRNPAB, HNRNPC, HNRNPD, HNRNPF, HNRNPK, HNRNPM, HNRNPR, HOPX, HP1BP3, HPRT1, HSH2D, HSP90AA1, HSP90AB1, HSPA1A, HSPA1B, HSPA6, HSPA8, HSPB1, HSPD1, HSPE1, HSPH1, ICA1, ICOS, ID2, IDH2, IDS, IER2, IFI16, IFI27L2, IFI35, IFI44, IFI44L, IFI6, IFIT1, IFIT3, IFITM1, IFITM2, IFT25, IGFBP7, IL2RA, IL2RB, IL2RG, IL32, IL7R, ILF2, IRF1, IRF7, IRF9, ISG15, ISG20, ITGB2, ITM2A, ITM2C, JAK1, JAML, JUN, JUNB, JUND, KIF20B, KIF22, KIR2DL3, KIR2DL4, KLF2, KLF6, KLRB1, KLRC2, KLRD1, KLRF1, KLRG1, KPNA2, KRT86, LAG3, LAIR2, LAT, LCP1, LDHA, LDHB, LDLRAD4, LEF1, LGALS1, LGALS3, LGALS9, LITAF, LMNA, LRRFIP1, LSM2, LSM3, LSM4, LSM5, LSM7, LSP1, LTB, LY6E, MACROH2A1, MAD2L1, MAD2L2, MATK, MCL1, MCM3, MCM5, MCM7, MDH1, MKI67, MPC2, MT2A, MX1, MX2, MYADM, MYL12A, MYL6, MYO1F, MYOM2, MZT2A, MZT2B, NAA38, NAP1L1, NASP, NCOR2, NCR3, NDUFA11, NDUFA12, NDUFA2, NDUFA6, NDUFB11, NDUFB2, NDUFB3, NDUFB8, NDUFC2, NDUFS6, NDUFS8, NDUFV2, NFKBIA, NKG7, NONO, NOSIP, NPM1, NR3C1, NR4A2, NT5C3A, NUCKS1, NUCLEOLIN, NUDT1, NUDT21, NUSAP1, OAS1, OAS3, OASL, OAZ1, PA2G4, PABPC1, PARK7, PARP9, PCBP1, PCNA, PDCD1, PDCD5, PDIA6, PFN1, PGAM1, PGK1, PHF19, PHLDA1, PHPT1, PIK3IP1, PIN1, PKM, PLAC8, PLEK, PLP2, PLSCR1, PNRC1, POMP, PPDPF, PPIA, PPM1G, PPP1CA, PPP1R15A, PPP4C, PRDX2, PRDX3, PRELID1, PRF1, PRKX, PRMT2, PRSS23, PSIP1, PSMA1, PSMA2, PSMA4, PSMA7, PSMB1, PSMB2, PSMB3, PSMB6, PSMB8, PSMB9, PSMC3, PSMD8, PSME1, PSME2, PTGDS, PTGER4, PTGES3, PTMA, PTMS, PTPN22, PTTG1, RABAC1, RAC1, RAC2, RAD21, RALY, RAN, RANBP1, RBBP7, RBCK1, RBM8A, RBPJ, RBX1, REL, RGCC, RGS1, RGS2, RHEB, RHOA, RHOC, RNASEH2A, RNASEH2C, RNF213, RPA3, RRM2, RSAD2, RUNX3, S100A10, S100A11, S100A4, S100A6, S1PR5, SAE1, SAMD9, SAMD9L, SAMSN1, SARAF, SAT1, SELL, SERBP1, SERF2, SET, SF3B6, SFTPC, SH2D1A, SH2D1B, SH3BGRL3, SIRPG, SIVA1, SKA2, SLBP, SLC25A3, SLC25A5, SMC2, SMC3, SMC4, SNRNP25, SNRPB, SNRPC, SNRPD1, SNRPD3, SNRPE, SNRPF, SNRPG, SOCS3, SOD1, SP100, SPN, SPOCK2, SPON2, SRGN, SRP9, SRSF10, SRSF2, SRSF3, SRSF7, SSRP1, STAT1, STMN1, SUB1, SUMO1, SUMO2, SUMO3, SYNGR1, TAGLN2, TALDO1, TAP1, TBC1D4, TCF25, TCF7, TFDP1, TGFB1, THRAP3, TIGIT, TK1, TMEM106C, TMEM123, TMEM160, TMPO, TNFAIP3, TNFRSF18, TNFRSF4, TNFSF10, TOP2A, TPI1, TPM3, TPM4, TPST2, TPT1, TPX2, TRAT1, TRIM22, TSC22D3, TSPO, TTC38, TUBA1B, TUBA1C, TUBA4A, TUBB, TUBB4B, TXK, TXN, TXNDC17, TXNIP, TYMP, TYMS, TYROBP, UBB, UBC, UBE2C, UBE2F, UBE2I, UBE2L3, UBE2L6, UBE2N, UBE2S, UBE2T, UCP2, UQCR10, UQCRH, UQCRQ, USP1, USP18, VDAC1, VDAC3, VIM, VPS37B, WDR1, XAF1, XBP1, XCL1, XCL2, XRCC5, YBX1, YEATS4, YPEL5, YWHAB, YWHAE, YWHAH, YWHAQ, ZDHHC12, ZEB2, ZFAND2A, ZFP36, ZFP36L2, ZNF331, ZNF683, ZWINT

Column: mmc1.xls-Tables1-2-CD4-TableS2_Marker_genes_of_each_cluster_and_differential_gene_expression_analyses_in_CD4_T_cells_CD8_T_cells_and_endothelial_cells; mmc2.xls-CD4-TableS2_Marker_genes_of_each_cluster_and_differential_gene_expression_analyses_in_CD4_T_cells_CD8_T_cells_and_endothelial_cells
Genes (580): ABRACL, ACP5, ACTB, ACTG1, ADAR, ADRM1, AHNAK, AKAP13, ALDOA, ALOX5AP, ANAPC11, ANKRD28, ANP32B, ANP32E, ANXA1, ANXA2, ANXA5, AP2M1, AP2S1, APOBEC3G, ARHGDIA, ARHGDIB, ARID5B, ARL6IP5, ARPC1B, ARPC2, ARPC3, ARPC4, ARPC5, ASF1B, ATP1B3, ATP2B1, ATP6V0E1, AURKAIP1, AURKB, B2M, BANF1, BATF, BBLN, BIRC3, BIRC5, BLOC1S1, BRK1, BST2, BTG1, BTG2, BTG3, BUB3, C12orf75, C1orf21, CACYBP, CALM1, CALM2, CALM3, CALR, CAP1, CAPG, CAPZB, CARD16, CARHSP1, CASP1, CBX3, CCDC167, CCL3, CCL4, CCL4L2, CCL5, CCNA2, CCR7, CD2, CD200, CD247, CD27, CD3D, CD4, CD48, CD52, CD59, CD6, CD63, CD69, CD7, CD74, CD99, CDK1, CDKN3, CDT1, CENPF, CENPM, CENPN, CENPU, CENPW, CFL1, CFLAR, CHCHD2, CHMP5, CHN1, CHST12, CKLF, CKS1B, CKS2, CLEC2B, CLIC1, CLIC3, CLSPN, CLTA, CMC1, CMPK2, CORO1A, CORO1B, COTL1, COX17, COX5A, COX5B, COX6A1, COX6C, COX7A2, COX7B, COX8A, COXFA4, CREM, CRIP1, CST7, CTLA4, CTSC, CTSW, CXCL13, CXCR4, CXCR6, CYBA, CYC1, CYCS, CYTIP, DBI, DDIT4, DDX39A, DEK, DHFR, DNAJB1, DNAJB6, DNAJC9, DNMT1, DNPH1, DOK2, DRAP1, DTYMK, DUSP1, DUSP2, DUSP4, DUT, DYNLL1, EBP, EEF1B2, EFHD2, EIF2AK2, EIF2S2, EIF3E, EIF3I, EIF5A, EML4, EMP3, ENO1, ENSA, ENTPD1, EPSTI1, ERH, EZH2, EZR, FABP5, FCER1G, FCGR3A, FDPS, FEN1, FGFBP2, FIBP, FKBP1A, FKBP3, FKBP5, FLNA, FOS, FOSB, FOXP3, FTH1, GADD45A, GAPDH, GBP1, GBP2, GBP5, GIMAP4, GIMAP7, GINS2, GLRX, GNAI2, GNG5, GNLY, GPR183, GPX4, GSTO1, GSTP1, GTF3A, GTF3C6, GUK1, GZMA, GZMB, GZMH, GZMK, GZMM, H2AX, H2AZ1, H2AZ2, H3-3A, H4C3, HCST, HELLS, HERC5, HERPUD1, HINT1, HLA-A, HLA-B, HLA-C, HLA-DMA, HLA-DPA1, HLA-DPB1, HLA-DQA1, HLA-DQB1, HLA-DRA, HLA-DRB1, HLA-DRB5, HMGA1, HMGB1, HMGB2, HMGN1, HMGN2, HNRNPA2B1, HNRNPA3, HNRNPAB, HNRNPC, HNRNPD, HNRNPF, HOPX, HSP90AA1, HSPA1B, HSPA8, HSPD1, ICA1, ICOS, ID2, IDH2, IDS, IER2, IFI16, IFI35, IFI44, IFI44L, IFI6, IFIT1, IFIT2, IFIT3, IFITM1, IFITM2, IFITM3, IFT25, IL2RA, IL2RB, IL2RG, IL32, IL7R, ILF2, IRF1, IRF7, IRF9, ISG15, ISG20, ITGB1, ITGB2, ITM2A, JUN, JUNB, JUND, KLF6, KLRB1, KLRC1, KLRD1, KLRF1, LAIR2, LCK, LCP1, LDHA, LDHB, LGALS1, LGALS3, LIMS1, LITAF, LMNA, LRRFIP1, LSM2, LSM3, LSM4, LSM5, LSP1, LTB, LY6E, LYAR, MACROH2A1, MAD2L1, MAGEH1, MATK, MCL1, MCM3, MCM5, MCM7, MKI67, MS4A6A, MT2A, MX1, MX2, MYADM, MYL12A, MYL12B, MYL6, MYO1F, MZT2A, MZT2B, NAMPT, NASP, NCOR2, NDUFA2, NDUFA6, NDUFB2, NDUFB3, NDUFC2, NDUFS5, NDUFS6, NDUFV2, NFKBIA, NKG7, NMB, NME1, NMI, NOP10, NR3C1, NR4A2, NT5C3A, NUCKS1, NUCLEOLIN, NUDT1, NUDT21, NUSAP1, OAS1, OAS3, OASL, OAZ1, P4HB, PA2G4, PABPC1, PARK7, PARP1, PARP9, PBXIP1, PCNA, PDAP1, PDCD1, PDCD5, PDIA6, PFN1, PGAM1, PGK1, PGM2L1, PHF11, PHF19, PHLDA1, PHPT1, PIM2, PKM, PLAC8, PLEK, PLIN2, PLP2, PLSCR1, PMAIP1, PMVK, PNRC1, POLR3K, POMP, PPIA, PPIB, PPM1G, PPM1K, PPP1CA, PPP1CC, PPP1R15A, PPP4C, PRDX1, PRDX2, PRELID1, PRF1, PSMA1, PSMA2, PSMA3, PSMA4, PSMA7, PSMB1, PSMB2, PSMB3, PSMB6, PSMB8, PSMB9, PSMC3, PSMD8, PSME1, PSME2, PTGER4, PTGES3, PTMA, PTPRC, PTTG1, RAC1, RAC2, RALY, RAN, RANBP1, RAP1A, RBM17, RBM8A, RBPJ, RBX1, REL, RGCC, RGS1, RGS2, RHOA, RHOC, RHOG, RHOH, RNASEH2C, RNF213, RPA3, RRM2, RSAD2, RTKN2, RUNX3, S100A10, S100A11, S100A4, S100A6, SAMD3, SAMD9, SAMD9L, SAMSN1, SAT1, SDF2L1, SEC11A, SEC11C, SEC61B, SELL, SERBP1, SERF2, SET, SFTPC, SH2D1A, SH3BGRL, SH3BGRL3, SIRPG, SIVA1, SKA2, SLA, SLBP, SLC25A3, SLC25A5, SLC2A3, SMC2, SMC3, SMC4, SNRNP25, SNRPB, SNRPD1, SNRPD3, SNRPE, SNRPF, SNRPG, SOD1, SP100, SP110, SPOCK2, SPON2, SRGN, SRP14, SRSF10, SRSF2, SRSF3, SRSF7, SRSF9, SSRP1, STAT1, STMN1, STOML2, SUB1, SUMO2, SUMO3, TAGLN2, TALDO1, TAP1, TBC1D4, TFDP1, THRAP3, TIGIT, TK1, TMEM106C, TMEM123, TMEM167A, TMEM258, TMPO, TMSB10, TMSB4X, TNFAIP3, TNFRSF18, TNFRSF1B, TNFRSF4, TNFRSF9, TNFSF10, TOP2A, TOX, TOX2, TPI1, TPM3, TPM4, TPX2, TRAPPC1, TRIM22, TRMT112, TSC22D3, TSHZ2, TSPO, TUBA1B, TUBA1C, TUBB, TUBB4B, TXN, TXNDC17, TXNIP, TYMP, TYMS, TYROBP, UBB, UBC, UBE2C, UBE2D2, UBE2I, UBE2L3, UBE2L6, UBE2N, UBE2S, UBE2T, UBL5, UCP2, UGP2, UQCR10, UQCRH, UQCRQ, USP1, USP18, VAMP8, VDAC1, VIM, WDR1, XAF1, XCL2, XRCC5, YBX1, YPEL5, YWHAB, YWHAE, YWHAH, YWHAQ, ZDHHC12, ZEB2, ZFP36, ZFP36L2, ZNF331, ZWINT

Column: mmc1.xls-Tables1-2-Endo-feature; mmc2.xls-Endo-feature
Genes (701): A2M, ABI3BP, ACE, ACKR1, ACTG1, ACTN1, ACVRL1, ADAMTS1, ADAMTS9, ADD3, ADGRF5, ADGRG6, ADGRL2, ADGRL4, ADIRF, ADM, AKAP12, AKR1A1, AKR1C3, ALDH1A1, ANAPC16, ANGPT2, ANXA1, ANXA2, ANXA3, ANXA5, AP2S1, APCDD1, APLN, APOD, APOL1, APP, AQP1, ARGLU1, ARHGAP18, ARHGAP29, ARHGDIB, ARID5B, ARL2, ARL4A, ARL6IP1, ARPC1B, ASGR1, ATP6V1F, B2M, B3GALNT1, BACE2, BCAM, BCAP29, BCAR1, BCL7C, BEX5, BMPR2, BST2, BTG1, BTNL9, C1orf54, C2CD4B, C6orf141, C7, CA4, CALCRL, CALD1, CALM1, CAPN2, CARD16, CARHSP1, CAV1, CAV2, CCDC80, CCDC85B, CCL14, CCL2, CCL21, CCL23, CCND1, CCND3, CCNI, CD14, CD151, CD34, CD36, CD40, CD47, CD55, CD59, CD63, CD74, CD82, CD83, CD9, CD93, CD99, CDC42EP5, CDKN1A, CEBPD, CFLAR, CHCHD10, CHRDL1, CIRBP, CISD1, CLDN5, CLEC14A, CLIC1, CLU, CMTM3, CNKSR3, CNN3, COL15A1, COL18A1, COL4A1, COL4A2, COL6A2, COLEC12, COMMD6, COMT, COTL1, COX4I1, COX6A1, COX7C, CPE, CRACR2B, CRTAC1, CST3, CTHRC1, CTNNAL1, CTSD, CTSH, CTSL, CTSZ, CX3CL1, CXCL12, CXCL2, CXCR4, CYB5A, CYB5R3, CYFIP1, CYP1B1, CYP26B1, CYP3A5, CYYR1, DAD1, DDX5, DENND2B, DHODH, DHRS7, DISP1, DKK2, DKK3, DMTN, DNAJB1, DNAJC1, DNASE1L3, DOCK5, DSP, DST, DUSP1, DUSP23, DYNLL1, DYSF, ECSCR, EDIL3, EDN1, EDNRB, EEF1A1, EEF1B2, EEF1D, EEF2, EFEMP1, EFNA5, EFNB1, EFNB2, EGFL7, EGR1, EHD4, EIF3D, EIF3E, EIF3F, EIF3L, EIF4A1, EIF4A2, EIF4B, EIF5A, ELK3, ELN, EMCN, EMP2, EMP3, ENG, ENPP2, ENTPD1, EPAS1, EPB41L2, EPHX1, ERGIC3, ESAM, ESM1, ETS1, EXOC6, EXPH5, F2R, F8, FABP4, FABP5, FAM107A, FAM107B, FAM167B, FAM174B, FAM3C, FAM43A, FAU, FAXDC2, FCGRT, FCN3, FHL3, FIS1, FKBP1A, FLNA, FLRT2, FLT1, FLT4, FN1, FOXF1, FOXP1, FRMD6, FRY, FSCN1, FTH1, FXYD5, FXYD6, FYN, GABARAPL2, GADD45B, GAPDH, GATA2, GBP1, GBP4, GFUS, GGA1, GGT5, GIMAP1, GIMAP7, GJA1, GJA5, GMFG, GNAS, GNG11, GNG12, GPIHBP1, GPM6A, GPX3, GRAP, GRB10, GRN, GSN, GUK1, GUSB, GYPC, HDAC7, HEBP1, HERPUD1, HES1, HES4, HEY1, HIGD2A, HINT1, HLA-A, HLA-B, HLA-C, HLA-DMA, HLA-DPA1, HLA-DPB1, HLA-DQA1, HLA-DQB1, HLA-DRA, HLA-DRB1, HLA-DRB5, HLA-E, HLA-F, HLX, HMGB2, HMGN3, HNRNPA1, HOMER3, HOPX, HOXD8, HPGD, HRCT1, HS3ST1, HSP90AB1, HSPA1A, HSPA8, HSPB1, HSPB8, HSPG2, HTRA1, ICAM1, ICAM2, ID1, ID2, ID3, IDO1, IER3, IFI27, IFI35, IFI44L, IFIT3, IFITM2, IFITM3, IFNGR1, IGF1, IGFBP3, IGFBP4, IGFBP7, IL11RA, IL1R1, IL32, IL33, IL33R, IL6ST, IL7, IL7R, INHBB, INMT, INSR, IPO11, IRF8, ISG15, ITGA1, ITGA3, ITM2A, ITM2B, IVNS1ABP, JAM2, JUN, KANK3, KBTBD11, KCTD12, KLF4, KLF6, KLHL4, KRT18, LAMA4, LAMP1, LAP3, LAPTM4A, LAPTM5, LAYN, LBH, LDB2, LDHA, LDHB, LEPR, LGALS1, LGALS3, LIFR, LIMS1, LITAF, LMCD1, LMNA, LOX, LPAR6, LRPAP1, LRRC32, LTBP4, LY96, LYN, LYST, LYVE1, MAF, MAFF, MAGED2, MALL, MAN1A1, MAOA, MAP1B, MARCKS, MARCKSL1, MATN2, MCAM, MCL1, MDK, MECOM, MEIS2, MFAP2, MGLL, MGP, MGST2, MGST3, MLEC, MMRN1, MMRN2, MORF4L1, MPP7, MPZL2, MRC1, MT1E, MT2A, MTCH1, MTUS1, MYC, MYL12A, MYL6, MYL6B, MYLIP, MYLK, MYO6, MYZAP, MZT2A, MZT2B, N4BP2L2, NACA, NAMPT, NAP1L1, NBL1, NCALD, NCOA7, NDRG1, NDRG2, NDUFA13, NDUFB8, NDUFS7, NFIA, NFKBIA, NFKBIZ, NHERF2, NICOL1, NNMT, NOSTRIN, NOTCH4, NPC2, NPDC1, NPM1, NPR3, NR2F1, NR2F2, NRN1, NRP1, NRP2, NT5E, NTAN1, NTS, NUAK1, NUDT4, NUPR1, OAF, OAZ1, OAZ2, OCIAD2, OST4, PABPC1, PALMD, PAPSS2, PARD6G, PARK7, PCBD1, PCBP2, PCDH12, PCDH17, PDE2A, PDLIM1, PDLIM3, PDLIM4, PDLIM5, PDPN, PEBP1, PECAM1, PEPD, PFDN5, PFN1, PGM5, PHACTR2, PHB1, PHLDA1, PHPT1, PLA1A, PLAC9, PLAT, PLLP, PLSCR4, PLVAP, PMP22, PNPLA2, PODXL, POLR2L, POMP, POSTN, PPDPF, PPFIBP1, PPIA, PPIC, PPP1R15A, PPP1R2, PRCP, PRDX5, PRKAR1A, PRKCE, PRMT1, PROCR, PROX1, PRSS23, PRX, PSAP, PSMB9, PSME1, PSME2, PTGDS, PTGIS, PTMS, PTP4A3, PTPRB, PTPRE, PTX3, RAB11A, RAB11FIP1, RAB13, RALA, RALB, RAMP2, RAMP3, RARRES2, RASGRP3, RBM3, RBP1, RBP5, RBP7, RDX, RELN, REXO2, RGCC, RGS16, RGS3, RGS5, RHOJ, RNASE1, RNF13, ROBO4, RPN1, RRAS, RSPO3, RTN4, RWDD1, S100A10, S100A11, S100A3, S100A4, S100A6, SAT1, SAT2, SCGB1A1, SCN3B, SCNN1B, SDCBP, SEC11A, SEC14L1, SELE, SELP, SEMA3A, SEMA3D, SEMA6A, SERF2, SERPINB1, SERPINB6, SERPINE2, SERPING1, SERPINH1, SFTPC, SGK1, SH3BP5, SH3GL1, SHC1, SKP1, SLC12A2, SLC14A1, SLC24A1, SLC25A3, SLC25A6, SLC27A3, SLC2A3, SLC38A1, SLC38A2, SLC6A4, SLCO2A1, SLPI, SMAD1, SMAD6, SMAGP, SMYD2, SNCA, SNCG, SOD2, SOSTDC1, SOX18, SOX4, SPARC, SPARCL1, SPHK1, SPRY1, SPTBN1, SRGN, SRI, SRP14, SRPX, SRSF7, SSR4, SSTR1, STC1, STMN1, STX12, STXBP6, SUMO2, SVIL, SYNGR2, SYNPO, SYPL1, TAGLN2, TAP1, TAX1BP1, TAX1BP3, TBX1, TBX2, TBX3, TC2N, TCF4, TCN2, TEK, TFF3, TFPI, TFPI2, TGFBR2, TGM2, THBD, TIMP1, TIMP2, TIMP3, TINAGL1, TLE1, TM4SF18, TMEM100, TMEM14C, TMEM204, TMEM205, TMEM245, TMEM50A, TMEM88, TMSB4X, TNFRSF4, TNFSF10, TNXB, TOMM7, TPD52L1, TPD52L2, TPI1, TPM1, TPM4, TPT1, TRIOBP, TRMT1, TSC22D1, TSHZ2, TSPAN12, TSPAN13, TSPAN15, TSPAN4, TSPAN5, TSPAN7, TUBA1A, TUBB, TUBB4B, TUBB6, TXN, TXNIP, TYMP, UACA, UBA52, UBB, UBC, UBTD1, UGCG, UGP2, UQCRB, UQCRH, UTRN, UXT, VAMP5, VAT1, VCAM1, VIM, VIPR1, VWA1, VWF, WARS1, WFS1, YBX1, YBX3, YIPF3, YWHAH, ZFP36L2, ZNF331, ZNF385D, ZNF706

Column: mmc1.xls-Tables1-4-TableS4_List_of_Pancancer_immune_metagenes_for_ssGSEA_analysis; mmc4.xls-Sheet1-TableS4_List_of_Pancancer_immune_metagenes_for_ssGSEA_analysis
Genes (762): ABAT, ABCA1, ABCB1, ABCD1, ABHD3, ABTB1, ACADM, ACAP1, ACP5, ACTG1, ACTN4, ACTR3, ADA2, ADAM12, ADAM28, ADAM8, ADAMTS12, ADAMTS3, ADCY9, ADGRE1, ADGRE3, ADRM1, AHCYL1, AHCYL2, AHNAK, AHSA1, AICDA, AIF1, AIM2, AKNA, AKR7A3, AKT3, ALCAM, ALDH1A2, ALDH3A2, ALDH9A1, ALOX15, AMPD2, AMT, ANK1, ANKRD22, ANXA5, APOBEC3A, APOL3, AQP3, AQP9, ARHGAP10, ARHGAP15, ARHGAP25, ARL1, ASB2, ASGR1, ASGR2, ATIC, ATM, ATP10D, ATP5F1A, ATP5F1B, ATP5MG, ATP6V1A, ATP6V1B2, AXL, B3GALNT1, B3GALT2, B3GAT1, BACH2, BASP1, BBS12, BCL11B, BCL2, BCL2L1, BCL6, BIRC3, BIRC5, BLK, BMI1, BRIP1, BST1, BST2, BTN2A2, BTN3A2, BTNL8, BZW2, C1GALT1C1, C1QB, C1QC, C1orf162, C1orf54, C2CD4A, C2CD4B, C3AR1, C5AR2, C5orf15, CA2, CALD1, CAMTA1, CAPG, CAPZA1, CARD8, CASP3, CASP5, CASQ1, CAVIN2, CBX6, CCDC88A, CCL1, CCL13, CCL14, CCL18, CCL20, CCL21, CCL23, CCL26, CCL3L1, CCL3L3, CCL4, CCL5, CCNA1, CCNA2, CCNB1, CCR2, CCR5, CCR7, CCR9, CCT6B, CD101, CD109, CD14, CD151, CD160, CD180, CD19, CD1D, CD2, CD200, CD207, CD209, CD22, CD27, CD300E, CD300LB, CD300LF, CD302, CD33, CD36, CD37, CD38, CD3D, CD3E, CD3G, CD4, CD40, CD47, CD48, CD52, CD53, CD55, CD59, CD6, CD63, CD68, CD69, CD7, CD70, CD72, CD79B, CD83, CD84, CD86, CD8A, CD96, CDA, CDC25C, CDC5L, CDC7, CDH2, CDH3, CDHR1, CDK5, CDK5R1, CDKN3, CEACAM3, CEACAM8, CEBPA, CENPF, CETN3, CFHR3, CFL1, CFLAR, CFP, CHRM3, CHST12, CHST15, CLCN5, CLEC10A, CLEC17A, CLEC1A, CLEC4A, CLEC4C, CLEC5A, CLEC7A, CLEC9A, CLIC2, CLIC3, CLTB, CMA1, CMKLR1, CNPY3, CNPY4, CNR1, CNR2, COL23A1, COL4A1, COL4A4, COL5A3, COX7A2L, CPA3, CPM, CR2, CREB1, CREB3L4, CREB5, CRTAM, CRTC2, CRTC3, CRYBB1, CSE1L, CSF1, CSF1R, CSF2, CSF2RA, CSF3R, CSNK2A2, CSRP2, CSTA, CSTB, CTBS, CTPS1, CTSD, CTSG, CTSS, CTSZ, CXCL1, CXCR1, CXCR2, CXCR4, CXCR6, CYBB, CYLD, CYP27A1, CYP27B1, CYRIA, CYTH1, DAB1, DAB2, DACH1, DAPK1, DAPK2, DAPP1, DARS1, DAXX, DAZAP2, DBNL, DCAF12, DDX17, DDX55, DEPDC5, DGKH, DHFR, DLC1, DLEU7, DLL4, DNAJC12, DOC2B, DOCK9, DPP4, DPYD, DRC2, DUSP14, DUSP2, DUSP6, DYNLL1, DYRK2, EGR3, EIF1, EIF3M, EIF4A1, ELMO2, ELMOD3, EMP1, EMP3, ENC1, ENG, ENPP1, ENTPD5, ERBB3, ESCO2, ETS1, EVI5, EXO1, EXOC6, EXOSC9, EZH2, F11R, F12, F13A1, FABP1, FABP5, FADD, FASLG, FBXO30, FCAR, FCER1A, FCER1G, FCGR1A, FCGR2A, FCGR2B, FCGR2C, FCGR3A, FCGR3B, FCN1, FCRL1, FCRL2, FCRL3, FCRL4, FCRL5, FCRL6, FCRLA, FERMT3, FES, FFAR2, FGF18, FGF2, FGF7, FKBP4, FLT3LG, FN1, FOSB, FOSL1, FOXP3, FPR1, FPR2, FRAT2, FRMD4A, FST, FSTL1, FTL, FUCA1, FURIN, FUT4, FUT5, FYN, FZD2, FZR1, GAB3, GABARAP, GASK1B, GATA2, GATA3, GATM, GBP3, GDE1, GEMIN6, GFPT2, GIPR, GLIPR1, GLS2, GLUD1, GM2A, GMPR, GNAI1, GNG7, GNLY, GPR137B, GPR18, GPR183, GPR25, GPR27, GPR65, GPRC5C, GPSM3, GPT2, GPX1, GRB2, GREM2, GRIN1, GSS, GSTA4, GUSB, GZMA, GZMH, GZMK, GZMM, HAL, HAPLN3, HAVCR1, HDAC9, HDC, HDGFL2, HELLS, HEY1, HIGD1A, HIVEP2, HK3, HLA-DQA2, HLA-E, HNMT, HOXA1, HRH1, HS2ST1, HS3ST1, HSD11B1, HSPA4, HSPA6, HSPB6, HTR2B, HUNK, HVCN1, IARS1, ICAM2, ICAM3, IDH3A, IFI16, IFITM2, IFT80, IGF1, IGF2, IGFBP5, IGSF6, IKZF1, IL10RB, IL12A, IL17A, IL17C, IL17F, IL17RA, IL17RC, IL17RE, IL18BP, IL1RN, IL21R, IL23A, IL26, IL2RB, IL32, IL34, IL3RA, IL4R, IL5RA, ILDR1, INKA2, INPP5F, IRAG2, IRF1, ISM2, ITGA2B, ITGA4, ITGA9, ITGAL, ITGAM, ITGB1, ITGB2, ITGB4, ITIH2, ITK, IVNS1ABP, KANK2, KDM4C, KIF11, KIR2DL1, KIR2DL2, KIR2DL3, KIR2DS1, KIR2DS2, KIR2DS4, KIR2DS5, KIR3DL1, KIR3DL2, KIRREL3, KLF5, KLHL21, KLHL7, KLRC1, KLRF1, KLRG1, KNTC1, KRT23, KRT80, KRT86, L1CAM, LAIR2, LAMC1, LAMP2, LAMP3, LCK, LCORL, LDB3, LGALS1, LGMN, LILRA5, LILRB5, LIME1, LIPA, LMNB1, LONRF3, LRP1, LRRC32, LRRC42, LSP1, LST1, LTC4S, LTK, MAGED1, MAK, MAN1B1, MAPK7, MARCKSL1, MARCO, MBP, MC5R, MDH1, METRNL, METTL21A, MFAP3L, MGAM, MICA, MICAL3, MICB, MINPP1, MLST8, MMD, MMP12, MMP15, MMP25, MNDA, MOCOS, MPL, MPZL1, MRC1, MS4A1, MS4A2, MS4A6A, MSRB1, MYC, MYL6B, NAA16, NCAM1, NCF1, NCOA4, NCR1, NCR2, NDUFB9, NEFL, NFATC2IP, NFKBIA, NIBAN3, NKG7, NME8, NOL11, NOS2, NOTCH3, NPL, NR4A3, NRP1, NRP2, NTRK1, NUCB2, NUF2, OFD1, OGT, OSBPL1A, P2RX5, P2RY10, P2RY14, PARVG, PDCD1, PDCD1LG2, PDCD6, PDE4B, PDE6C, PDGFRL, PDIA4, PDPN, PELO, PGGHG, PHLDA1, PHRF1, PIK3IP1, PILRA, PKD2L2, PKM, PLA2G4A, PLAU, PLEK, PNOC, PNPLA6, PORCN, PQBP1, PRC1, PRDX1, PROK2, PRSS23, PSAP, PSAT1, PSMC4, PTGDR2, PTGER2, PTGES2, PTGIR, PTGS1, PTGS2, PTRH2, RAB1A, RAB27B, RAB38, RAE1, RAET1E, RALB, RARA, RBMS3, RCSD1, RDX, REPS1, RETNLB, RETREG1, RGS1, RGS16, RHOA, RNASE2, RNASE3, RNF125, RNF128, RNF141, RPL37A, RPS24, RPS7, RPS9, RRAGD, RRP12, RTKN2, RUBCN, RUNX2, RYR1, S100A12, S100A4, S100A8, S100A9, SAMSN1, SAV1, SCG2, SDCBP, SEC14L1, SELE, SELL, SELP, SERTAD2, SETD7, SFXN3, SH2D6, SH3KBP1, SIGLEC1, SIGLEC10, SIGLEC14, SIGLEC5, SIGLEC6, SIGLEC7, SIGLEC8, SIGLEC9, SIK1, SIRPA, SIRPG, SIT1, SKAP1, SLA, SLAMF9, SLC15A3, SLC18A2, SLC25A37, SLC35B3, SLC6A4, SLC7A7, SMAD4, SMCO4, SNURF, SORL1, SOX5, SP100, SPCS3, SPIB, SPP1, SRA1, ST3GAL6, ST8SIA4, STAB1, STAC, STAP1, STAT5A, STAT5B, STEAP4, STX4, SYNM, TACSTD2, TAGAP, TAL1, TBX21, TCL1A, TEX264, TFEC, THBD, THUMPD2, TIGIT, TIMM13, TIPIN, TLR8, TLR9, TMBIM6, TMED2, TMPRSS3, TNFAIP2, TNFRSF10C, TNFRSF11A, TNFRSF17, TNFRSF1A, TNFRSF6B, TNFSF14, TNIP2, TOGARAM2, TOX4, TPK1, TRADD, TRAF1, TRAF3IP2, TRAT1, TREM1, TREM2, TREML1, TREML4, TRIB2, TSLP, TXNIP, TYRO3, UBA52, UBASH3A, UBD, ULBP1, UPK3A, UPP1, UQCRB, USP9Y, VCAM1, VIM, VNN1, VNN2, WIPF1, WNT5B, XPO6, XRCC6, YBX2, ZAP70, ZCCHC2, ZCRB1, ZEB2

Column: mmc11.xlsx-Sheet1-Unnamed_2
Genes (67): ACP5, ACSL4, ADORA2A, AGTR1, AGTR2, AIM2, ALOX12, ALOX15, ALOX5, APIP, BTLA, CASP1, CASP4, CASP5, CASP8, CD200, CD200R1, CD274, CD276, CD80, CD86, CDH5, CTLA4, CXCL13, CXCR6, ENG, FLT1, FLT4, FOXP3, FTH1, FUS, GPX4, GSDMA, GSDMD, GZMA, GZMB, HAVCR2, IDO1, IL18, IL1B, IL2RA, KDR, KIR3DL1, LAG3, LAIR2, LAYN, LGALS3, LPCAT3, MAGEH1, NAIP, NLRC4, NLRP1, NLRP3, NRP1, NRP2, PDCD1, PECAM1, PRF1, PVR, PYCARD, SLC7A11, TFRC, TIGIT, TOX, TOX2, VWF, ZNF683

Column: mmc18.pdf-0-Unnamed_4
Genes (10): CSMD3, FLG, LRP1B, MUC16, RYR2, SPTA1, TP53, TTN, USH2A, ZFHX4

Column: mmc18.pdf-0-Unnamed_8
Genes (10): CSMD3, FLG, KRAS, LRP1B, MUC16, RYR2, TP53, TTN, USH2A, ZFHX4

Column: mmc18.pdf-1-TP53
Genes (9): CSMD3, FLG, KRAS, LRP1B, MUC16, RYR2, TTN, USH2A, ZFHX4
